Source: Rummagene, which extracts columns of genes from supplementary tables. Genes are given as human symbols even where the study used another organism, and not in the table's order.

Genes (6): CACNG3, CDH23, FGF1, LHX1, RUNX1, ZNF71
Column: supp_gku596_nar-03354-x-2013-File002.docx-0-Unnamed_0
Caption: SUPPLEMENTARY DATA

Paper: PMC4150765
